Gene lists read by software from the paper's tables and supplementary files (Rummagene). Names were converted to human gene symbols, whatever the organism studied; row order is not kept.

Genes (25): TOE1, HSD17B11, MMD, EREG, KDELR2, CDC25B, ARID4A, DAPK3, CIAO1, QTMAN, KIF20A, CYP1A1, CCNA2, BICD2, NEK2, KAZN, HMGN4, GNPDA1, CXCL8, FOXM1, CENPA, CDKN3, RHOD, DR1, SERPINE1
Column: nar_gkm427_nar-00326-web-b-2007-File008.xls-S4_Human_FoxM1_targets-Unnamed_3
Caption: [Supplementary Material]

Genes (25): MYL1, TNNC1, MEF2C, CHRNG, MYH7, MB, MYF6, CHRND, ACTA1, DMD, MYH3, ALDOA, SCN4A, MYOD1, TNNI1, CHRNB1, ACTC1, MYL4, CHRNA1, MYH6, CKM, MYOG, CHRNE, DES, SLC2A4
Column: nar_gkm427_nar-00326-web-b-2007-File008.xls-S5_Human_Muscle-specific-Supplementary_Table_S5
Caption: [Supplementary Material]

Genes (20): PAH, CYP8B1, NR5A2, UGT1A6, G6PC1, DDC, ALDOB, AKR1C4, F10, GC, CYP7A1, APOB, SULT2A1, ALB, IGF1, SLC2A2, PROC, MST1, GJB1, HNF4A
Column: nar_gkm427_nar-00326-web-b-2007-File008.xls-S6_Human_Liver-specific-Supplementary_Table_S6
Caption: [Supplementary Material]

Genes (165): TNFRSF21, IL18, SMC1A, PACSIN2, MINDY4, PPP2R3A, F3, CD82, MAL, IGFBP6, FCGR2B, SLC6A15, GADD45A, FYN, WFDC8, HTR2A, GIT1, FOXD3, SCN7A, KLF4, GNG11, PLAAT3, VSIR, BOK, PMEPA1, SNCG, PLEC, IL1B, EZR, KIF4A, TSPO, QTMAN, MYH1, RACGAP1, PIK3R2, ARRB2, APH1A, BECN1, KLC1, ATOSB, PLCD1, MAP1A, SUCLG1, GJB2, RIPK3, IGFBP1, ATN1, PTPRN, SPIRE1, NQO1, DPYS, RAD23A, RASGRF1, CYP3A5, CYB5R3, CDK16, ARL5A, STMN1, NME1-NME2, LMNA, CEBPB, PFKL, TIMP1, ABCB1, TMEM129, B4GALT6, SDC2, CANX, CD55, CNNM4, NPY, AQP3, PCNA, SERPINE2, ATF3, DNAL4, CXCL10, PGM1, DDIT3, MSMO1, FOSL1, FCGR2A, MRPL38, UGT1A6, FOS, CYP3A43, PRKAA2, YBX3, SLC2A1, AQR, SI, PLEKHO1, MGST1, PLA2G2A, VCAN, HSD17B8, RAPGEF4, CSPG4, HPCAL1, COL15A1, HEATR5A, GPD2, CASQ1, GCLM, RNH1, CLBA1, MAP3K8, PDE7A, KIAA0930, RYK, ALDH3A1, JUN, CUTA, ADCY8, CDS1, ANXA7, CTSB, PFKP, HSD17B12, MCM7, ASF1B, MCM5, CAPG, SLC39A7, JUND, EPHX2, POLR3K, CDK1, STK39, CA5B, CYP3A4, LGALS3, BTG1, RAB24, CYP3A7, POLD3, ACSL3, URGCP, TOP2A, AKR1D1, BID, MYO1E, SOD3, CD151, TMEM64, MEF2D, ACSL1, PKM, PLCD4, ARHGAP10, CD44, CRYBA1, PER2, BRCA1, VAT1, SCN1A, MCM6, NUPR1, MAPK6, HMMR, ITGA7, SSRP1, DLGAP5, PDK1, AFTPH
Column: nar_gkm427_nar-00326-web-b-2007-File008.xls-S7_c-Fos-induced-Unnamed_2
Caption: [Supplementary Material]

Genes (49): HSPA8, MSH2, PHB1, CCNB1, EPRS1, EI24, NUCLEOLIN, HNRNPD, FKBP4, NPM1, METAP2, CLUH, CDK4, TSPO, EIF5, PIAS1, SRM, MNT, BRCA1, HERC5, C1QBP, EFTUD2, HSPE1, CAD, HSPD1, EIF3B, NME1-NME2, RPL3, NUTF2, PPIF, DNAJB1, APEX1, LDHB, KAT2B, RPL32, POLR2F, CCT3, CDK11A, ENO1, HSPA9, SCARB1, PFKM, RRP9, LDHA, HSP90AB1, YWHAE, RUVBL2, RPS19, MGST1
Column: nar_gkm427_nar-00326-web-b-2007-File008.xls-S8_c-Myc-induced-Supplementary_Table_S7
Caption: [Supplementary Material]

Genes (37): PFKM, KAT2B, POLR2F, METAP2, MGST1, HSPA9, HNRNPD, NPM1, SRM, EIF3B, PPIF, RPS19, YWHAE, LDHA, PHB1, PIAS1, RPL3, HSPD1, EIF5, MNT, CCT3, EPRS1, C1QBP, CDK11B, ENO1, HSPE1, CAD, APEX1, CCNB1, HSPA8, NME1, NUCLEOLIN, LDHB, MSH2, RPL32, CDK4, BRCA1
Column: nar_gkm427_nar-00326-web-b-2007-File008.xls-S8_c-Myc-induced-Unnamed_1
Caption: [Supplementary Material]

Paper: PMC1933229
